Paper: PMC3945297
Gene lists read by software from the paper's tables and supplementary files (Rummagene). Names were converted to human gene symbols, whatever the organism studied; row order is not kept.

Column: pgen.1004239.s003.docx-0-Gene_Name
Caption: only 104 had values significantly greater than 1 (P<0.05 according to a χ2 test, **Table S3**)  List of genes for which dN/dS of cancer somatic substitutions (combined across 16 cancer types) is significantly higher than 1.(DOCX)  Click here for additional data file
Genes (99): AADACL2, ABI3BP, ACAD11, B2M, BRAF, BRWD3, CASP8, CCNE2, CDKN2A, CENPC, CEP41, CLDND1, CMAS, COL11A1, COL1A2, COL21A1, COL5A2, CSNK2A1, CTAGE9, CTNNB1, EPS8, ERBB3, ERICH5, ERICH6B, EVI2B, FAM184A, FBXO22, FBXW7, FGFR2, GEN1, GK2, GORASP2, GPSM2, HACD1, HLA-DRA, HNRNPH2, HRAS, HRCT1, IDH1, IDH2, IFIT2, INTS6, ITGB1BP2, KDM4A, KEAP1, KHDC4, KIFC3, KIR2DL1, KLHL4, KRAS, KRTAP4-5, LCE2D, MAX, METTL14, MTOR, MTX1, MUC7, NAP1L2, NFE2L2, NRAS, OR8U8, PABIR3, PARP2, PHIP, PIK3C3, PIK3CA, PIK3CB, POTED, PRB2, PRB4, PRDX6, PTEN, PTH2, REST, REV3L, RGPD5, RPSA2, RTN4, SETD2, SMAD4, SOS1, SPOP, ST7, STXBP5L, TAF1, TFEC, THAP12, TMEM244, TP53, TRA2B, TSPYL1, UBN2, VHL, WDR17, XRN1, ZMAT4, ZNF345, ZNF492, ZNF844

Column: pgen.1004239.s003.docx-0-Ensembl_ID
Genes (96): AADACL2, ABI3BP, ACAD11, B2M, BRAF, BRWD3, CASP8, CCNE2, CDKN2A, CENPC, CEP41, CLDND1, CMAS, COL11A1, COL1A2, COL21A1, COL5A2, CSNK2A1, CTAGE9, CTNNB1, EPS8, ERBB3, ERICH5, ERICH6B, EVI2B, FAM184A, FBXO22, FBXW7, FGFR2, GEN1, GK2, GLTPD2, GORASP2, GPSM2, HACD1, HRAS, HRCT1, IDH1, IDH2, IFIT2, INTS6, ITGB1BP2, KDM4A, KEAP1, KHDC4, KLHL4, KRAS, KRTAP4-5, LCE2D, MARCHF7, MAX, METTL14, MTOR, MTX1, MUC7, NAP1L2, NFE2L2, NPIPA5, NRAS, PABIR3, PARP2, PHIP, PIK3C3, PIK3CA, PIK3CB, POTED, PRB2, PRB4, PRDX6, PTEN, PTH2, REST, REV3L, RGPD5, RTN4, SETD2, SMAD4, SOS1, SPOP, ST7, STXBP5L, TAF1, TFEC, THAP12, TMEM244, TP53, TRA2B, TSPYL1, UBN2, VHL, WDR17, XRN1, ZMAT4, ZNF345, ZNF492, ZNF844
